Paper: PMC9363578
Source: Rummagene, which extracts columns of genes from supplementary tables. Genes are given as human symbols even where the study used another organism, and not in the table's order.

Column: Table_1.xlsx-Table_S2-Table_S2_The_gene_sets_for_marking_28_immune_cell_types
Caption: Nathanon (n = 23) cohorts. The details of all retrieved cohorts are shown in **Supplementary Table S1**  Click here for additional data file
Genes (767): UPP1, RUBCN, ATP6V1B2, FCAR, SIRPG, NCOA4, SLC25A37, HSD11B1, CCR7, CDK5R1, DPP4, SPIB, MOCOS, LAMP2, LILRA5, AICDA, DAZAP2, ARL1, ALDH9A1, EVI5, IL26, FCRL3, HRH1, DUSP6, CXCR1, HAVCR1, CA2, CD209, CD4, HLA-DPB1, P2RY14, CSF2, MMP25, BCL11B, EXOSC9, CCNB1, TIPIN, LRP1, RARA, IL21R, CXCR2, ZAP70, AHCYL1, L1CAM, TNFRSF10C, DLEU7, HDAC9, COL23A1, EMP1, PTGS1, TREM2, NCR2, P2RY10, TAGAP, IVNS1ABP, WIPF1, COL4A1, FUT4, LRRC42, KIR2DL3, KNTC1, MPZL1, SLAMF9, PGGHG, LGMN, CETN3, ABAT, SIRPA, CLIC2, NFKBIA, PDCD1, HTR2B, FCRL6, AIM2, CD101, CD33, TNFRSF11A, PLAU, AKNA, OFD1, BIRC3, KRT86, SELP, EIF4A1, EIF3M, IRF1, BACH2, CCL3L3, IL23A, TRAF1, TCL1A, FCER1G, ADAMTS3, IL1RN, RPS7, SDCBP, SYNM, IL17A, FABP1, CSNK2A2, RNF141, FCRL5, MGAM, CLEC1A, KLRC1, GLIPR1, CD47, MAN1B1, ADGRE3, OGT, RUNX2, S100A4, FZD2, CD109, KANK2, HSPA6, ATP5F1A, PRC1, NFATC2IP, NIBAN3, P2RX5, RYR1, GPT2, C2CD4B, TNFRSF1A, TREML4, CTSD, RAET1E, ATP5MG, DBNL, FOSB, CD14, ACTG1, CD55, NR4A3, CCL4, DACH1, MYL6B, IFITM2, CENPF, STAB1, AHCYL2, USP9Y, ABCB1, GPX1, FCRL2, ASGR2, CD53, HDC, LCORL, SH3KBP1, CMA1, CLEC10A, ENPP1, DAPP1, B3GAT1, THBD, LONRF3, SRA1, AHSA1, APOBEC3A, ALDH1A2, TMBIM6, LSP1, RGS16, ARHGAP10, CR2, CSF3R, CD70, CD40, NDUFB9, PROK2, CCL14, CD207, ETS1, ABTB1, CD96, LMNB1, ACTR3, XPO6, COL5A3, CDA, GRIN1, RHOA, ADAMTS12, CCL13, ZEB2, MS4A2, AQP3, LAMC1, CCL18, PSAP, ENC1, HDGFL2, CSF1, PDGFRL, FCN1, NEFL, SIGLEC9, ADAM12, INPP5F, THUMPD2, ENTPD5, MS4A6A, NRP1, NOS2, GBP3, CPA3, CD36, GPR65, LAMP3, STAP1, ENG, CD300E, SLC15A3, ASB2, MINPP1, RNASE2, GPR137B, FASLG, ITGB4, SAV1, KIR3DL2, CCNA1, HLA-DOB, AXL, DHFR, BZW2, CD27, PTGIR, CTSS, RAB38, FCGR3A, PNPLA6, CD180, CCL21, CTSG, CD151, GLUD1, CLTB, CFHR3, CFP, PDIA4, OSBPL1A, PDE4B, CFL1, ITGB1, FERMT3, DDX17, DAXX, DEPDC5, SKAP1, MARCO, ITK, MLST8, FGF7, TACSTD2, STAT5B, YBX2, TEX264, CAPZA1, METRNL, NTRK1, PTGDR2, DLC1, AIF1, CD79B, CD63, CSTA, BBS12, RETREG1, IFI16, CXCR4, FRMD4A, MAPK7, CCL5, CYBB, AHNAK, CD68, DAPK1, HIVEP2, STEAP4, CDK5, NCR1, ADCY9, CSRP2, SLC7A7, C1QB, CAPG, NRP2, TOGARAM2, SNURF, IDH3A, HLA-DQA1, MMP15, TYRO3, GNLY, TMED2, DGKH, B3GALT2, F13A1, INKA2, CLEC17A, FPR1, CYRIA, DDX55, MSRB1, EMP3, CLIC3, TIMM13, DAB1, IARS1, PDCD6, KIR2DS2, GUSB, RGS1, DPYD, RRAGD, HIGD1A, ABCD1, ADA2, CD19, ZCCHC2, ACTN4, CREB5, PSMC4, AKT3, MS4A1, HVCN1, CYP27A1, TREM1, ELMO2, CDHR1, ELMOD3, CD52, HSPA4, CDC5L, MYC, SLC18A2, CHRM3, GFPT2, HEY1, GZMA, GABARAP, ANK1, FES, ABHD3, KIR2DL2, RETNLB, GATM, COL4A4, CD72, ADAM28, BCL2L1, APOL3, S100A9, TNIP2, DRC2, CARD8, LAIR2, CCDC88A, GZMH, ALOX15, AQP9, HLA-DMB, ASGR1, TSLP, ATP10D, HS3ST1, HLA-E, NKG7, ITGAL, CDC7, BTN2A2, KIR2DS1, RRP12, PIK3IP1, IGF2, MARCKSL1, GDE1, ERBB3, CLEC7A, RNF125, CTSZ, CDC25C, LIME1, STAT5A, HK3, XRCC6, ITGAM, CD3E, MBP, STAC, CEACAM8, BST1, GATA2, VIM, GLS2, RPS9, CHST12, CASP3, CYTH1, RNASE3, FCGR2A, NOL11, BTNL8, DYNLL1, CYP27B1, ST3GAL6, LST1, TNFSF14, KLF5, IKZF1, SIGLEC10, DARS1, ACP5, NUCB2, GNG7, SLC6A4, CBX6, ITGA4, CXCR6, ATP6V1A, IL32, GZMM, MMD, CD2, LRRC32, IRAG2, FABP5, CCR9, RDX, C1orf162, COX7A2L, TFEC, F12, EGR3, SELL, ITGA2B, BLK, SAMSN1, GAB3, CD3D, ADAM8, ADGRE1, SMCO4, C1QC, ISM2, CRTC3, CYLD, CDH2, CNPY4, GREM2, CTBS, GSS, PDCD1LG2, CD83, FKBP4, FBXO30, DOCK9, IL18BP, PLA2G4A, CD3G, CEBPA, FZR1, CREB1, UPK3A, EIF1, LCK, FRAT2, GPR18, SLA, KIR2DL1, CD84, PTGER2, FPR2, IGF1, IL17RA, BASP1, RNF128, TAL1, PQBP1, CAVIN2, VNN2, CLCN5, FUT5, FTL, CALD1, DAPK2, KRT80, RALB, SFXN3, UBASH3A, MC5R, STX4, ACADM, FCGR3B, EZH2, FCRLA, ANKRD22, ATP5F1B, IL17F, DCAF12, C5orf15, MNDA, UBD, LTK, CCR5, FFAR2, TLR8, PKD2L2, TIGIT, TRIB2, RCSD1, PHLDA1, CASP5, TNFRSF17, NCF1, KIR2DS5, BTN3A2, SMAD4, ABCA1, MRC1, HUNK, FCRL1, FUCA1, AMPD2, CD8A, CD86, VCAM1, IL5RA, FSTL1, CD38, ANXA5, HS2ST1, S100A12, SIGLEC14, FLT3LG, SIGLEC6, HAPLN3, ARHGAP15, SORL1, PRSS23, SP100, ULBP1, MPL, KIR3DL1, CNR1, NME8, IGFBP5, IL17C, MDH1, IL10RB, SELE, ITIH2, TRADD, CSE1L, FCER1A, NUF2, S100A8, CD6, LDB3, CD7, IL34, MICAL3, HELLS, KDM4C, SIK1, B3GALNT1, KLRG1, CCNA2, GPR27, GMPR, C5AR2, FST, CLEC4C, SEC14L1, PSAT1, IGSF6, ILDR1, TMPRSS3, CDH3, GM2A, LIPA, GPR25, FURIN, RPL37A, LTC4S, TXNIP, GZMK, TPK1, CMKLR1, NPL, CNPY3, TLR9, DNAJC12, BCL2, DUSP14, C1orf54, KIRREL3, CD200, PILRA, CRTAM, TREML1, CLEC9A, SLC35B3, ATIC, TNFRSF6B, BST2, PTGS2, IL3RA, SH2D6, CD1D, NCAM1, PKM, GPR183, EXOC6, METTL21A, CLEC4A, CD160, RTKN2, FOXP3, KIF11, TRAF3IP2, PELO, CCL1, CFLAR, IL17RC, PLEK, SIGLEC5, CAMTA1, CCL3L1, HOXA1, NAA16, RPS24, TNFAIP2, REPS1, LGALS1, IL17RE, ITGB2, GATA3, GPRC5C, FCRL4, FGF2, IL4R, CSTB, SIGLEC1, MAK, PDE6C, IL2RB, CCT6B, PTGES2, RAE1, SIT1, ALDH3A2, IL12A, RAB1A, PORCN, SPP1, CSF2RA, IFT80, C1GALT1C1, NOTCH3, GIPR, CPM, PARVG, GEMIN6, ALCAM, KIR2DS4, RAB27B, DLL4, BRIP1, CCL20, CXCL1, CD37, TOX4, AKR7A3, LILRB5, BCL6, CRYBB1, CD69, CREB3L4, VNN1, HSPB6, CD59, GSTA4, PNOC, KRT23, FYN, F11R, FADD, SERTAD2, ICAM3, CD48, FN1, CSF1R, BIRC5, HLA-DPA1, EXO1, KLHL7, FGF18, SIGLEC7, CLEC5A, CNR2, DAB2, FOSL1, ACAP1, CDKN3, C2CD4A, PTRH2, KLHL21, CD302, WNT5B, CHST15, ATM, DUSP2, CD300LB, CEACAM3, PDPN, DOC2B, CCL26, SOX5, BMI1, ICAM2, CTPS1, CCL23, ITGA9, MMP12, CASQ1, ZCRB1, C3AR1, SETD7, TBX21, SIGLEC8, ADRM1, MFAP3L, ST8SIA4, MICB, UBA52, HNMT, CD300LF, HLA-DQA2, AMT, DYRK2, CD22, HAL, FCGR2C, GRB2, ARHGAP25, CRTC2, GNAI1, SCG2, TRAT1, GPSM3, PHRF1, UQCRB, CCR2, FCGR1A, RBMS3, SPCS3, ESCO2, FCGR2B, KLRF1, PRDX1, MAGED1, GASK1B, MICA

Column: Table_1.xlsx-Table_S3-Table_S3_The_27_immune_checkpoints_enrolled_in_this_study
Caption: Nathanon (n = 23) cohorts. The details of all retrieved cohorts are shown in **Supplementary Table S1**  Click here for additional data file
Genes (27): ENTPD1, NCR3, PDCD1LG2, TNFSF14, CD70, ICOSLG, FGL1, CD274, BTLA, VTCN1, PDCD1, CD27, HAVCR2, SIGLEC15, CD40LG, ICOS, CD276, HHLA2, IDO1, TNFRSF4, NT5E, CTLA4, TNFRSF18, TNFRSF9, TMIGD2, LAG3, CD40

Column: Table_1.xlsx-Table_S4-Unnamed_1
Caption: Nathanon (n = 23) cohorts. The details of all retrieved cohorts are shown in **Supplementary Table S1**  Click here for additional data file
Genes (58): CCNH, VCAM1, CTLA4, VIM, FOSB, CD69, LAG3, TNFRSF1B, AHI1, KLRG1, PDCD1, AKAP5, TNFRSF9, LIMS1, NCOR2, TIGIT, LYST, PRKCH, SLA, ITM2A, RIPOR2, RGS2, TNF, IL7R, SCAPER, RDH10, ANXA2, HIPK2, TXNIP, PARP8, ASB2, ZC3HAV1, IFNGR1, SAMHD1, SNAP47, CD38, AHNAK, SIRPG, A2M, CD27, KIR2DL4, TOX, HSPA1A, DGKH, LMNA, ANXA1, ENTPD1, GPR183, ETV1, FAM3C, DNAJB1, CXCL13, GEM, HAVCR2, NAB1, HSPA6, FOS, ADRB2

Column: Table_1.xlsx-Table_S5-Table_S5_The_characteristic_genes_of_three_heterogeneous_clusters
Caption: Nathanon (n = 23) cohorts. The details of all retrieved cohorts are shown in **Supplementary Table S1**  Click here for additional data file
Genes (1292): TMT1A, PDE4A, C9, HK2, MELTF, BCAM, PLCL2, MAGED1, SFXN3, TMCO6, SNAI2, ITM2C, TRIM6, ZNF331, NAT1, ZFHX4, NFKBIE, RPS6KL1, ZNF680, CA5A, TRO, GSTA1, SLC6A12, LONRF3, SLC16A2, TLE3, ILDR1, HOOK2, LGALS3BP, MAOA, PTMS, AP1G2, SORL1, ROGDI, FBXO2, PLXNA3, COPZ2, ADH1C, GRAMD1A, GCAT, TPPP, ABCA6, ABHD6, CYP1A2, DECR2, TMSB10, ETV4, HKDC1, TLDC2, SLC2A12, SLC26A1, P2RX4, ARL2, RBP5, SLC9B2, ABCB4, TMEM14A, APOC4, RHPN1, ADRB2, MDFI, DIRAS3, CPTP, NUDT7, ALDH2, FOXN3, DAO, ZNF404, GPI, PYGL, CPQ, PI3, FAH, ABCG2, F9, KRT23, PPM1L, CTSD, CFHR5, RBKS, AOX1, BPHL, FAM229B, TSPAN15, TTPA, CYP2A7, CSRP2, DHTKD1, AKR1A1, TJP3, PPM1K, TSLP, IER3, MEST, CDKN1C, PEX3, COXFA4L2, BSG, GCH1, SHF, CYP11A1, CCDC112, SMOC1, DKK1, SIPA1L3, LINGO4, MIF, BLVRA, AADAC, SFXN1, CPED1, PXMP2, TEAD4, IGF2, C8B, OLFM2, MET, BKGD, RABEPK, CLDN14, REEP6, MPDZ, ST3GAL3, FAXDC2, FNDC4, ASB13, FH, CD24, PLPP2, CMTM4, HAAO, ABCC2, VIL1, DCAF11, ZNF14, ACSM2A, BCHE, RAP1GAP, SLC10A1, ALDH7A1, FGGY, TMEM143, NECTIN1, CBR1, PEPD, GPR88, SRD5A1, ANGPTL4, HLX, GCSH, TGFBR3L, CP, ATP1A1, FKBP5, ALDH5A1, FOLH1, IGFBP3, ITGB5, LNP1, RAB26, CYP2C8, PPDPF, PAPSS2, KCNJ8, ESRP2, ALAD, ZNF813, ZXDB, KRTCAP3, NRBP2, ASPDH, ACSL4, NHERF2, DDIT3, ADM2, NICOL1, ANXA5, WDR54, ADH6, BMAL1, HAGH, PPARD, RNF144B, ZFAND5, LYRM9, IMPA1, STARD8, HAO1, VPS35L, CXCL8, LPA, MRPL46, IRF6, UNC5CL, TMT1B, SLC27A5, POR, MYO1B, PDE3B, CLIC1, STK39, BDH2, EPCAM, NDRG2, BCL9, IKBKE, SLC25A13, SLC27A2, CHN2, FAM241B, REPS2, PNPLA2, GSTZ1, CISH, CPS1, CTSF, HSD17B11, GRB7, DIPK2A, BLVRB, TIGD2, ABCA9, CBLN3, NRSN2, DHRS4L2, SLC19A3, VKORC1, IFNLR1, ABTB2, UPP2, ADAMTSL4, FAM149A, FAM217B, UGT1A3, SLC17A3, KRT8, SLC2A6, SERPINH1, UCHL1, PMEL, CDHR2, NUDT17, NLRP11, BAIAP3, DGCR6, ANKH, TBC1D30, CA14, TP53INP2, LBX2, LRP1, GCLM, HDAC6, NXPH4, SUSD4, PODXL2, APBB3, ALDH1B1, TDO2, CYB5A, CMBL, ADHFE1, SLC75A1, BMERB1, HSD17B13, ETNK2, MIA3, TSKU, RDH5, GLYAT, YWHAQ, EMP2, ANXA6, CPT2, MEAK7, UGT2B15, DDAH1, SDS, TCF3, AKR1C4, EHF, ETFDH, ACYP2, PTGR1, ST3GAL6, ACSM2B, C11orf71, CLDN4, COBLL1, GPD1, FAM13A, MAPK13, LPAR2, SESN3, PLAAT2, RANGAP1, NEURL3, TNFRSF21, RCC2, RHOBTB3, ENTPD2, GOLM1, RORA, ALDH4A1, WNK3, GTF3C6, NQO2, ELMO3, HIGD1A, COBL, SULT1E1, ABCA3, KDM5B, MAP7, SLC23A2, CCNJ, FAHD1, NCK2, MICALL2, ZNF256, SPMIP4, TOR3A, FBXO25, SHMT1, COL18A1, KCTD17, TUBA4A, TCEAL9, ACSL1, HDAC7, ADIPOR2, TTC38, SIRT5, BICDL1, ZNF684, HES4, RAB34, BEX3, SEC14L2, S100A14, EPB41L4B, ERLN, IGFBP2, TMEM74B, LIF, SCUBE1, NR1I2, PLGLB2, CRYM, TMOD1, CTH, TPRN, CYP4A22, FAM162A, HSPA6, MARCKSL1, SELENOP, UGT1A6, HOMER1, CDS1, KCNE5, AKR1D1, PANK1, ORAI3, SCN9A, C1QTNF6, NUDT6, PFKFB1, HAO2, IMPDH1, EFCAB12, RESF1, PRKX, RNF152, SLC22A25, PELI1, RUNDC3B, ACOT4, GPD1L, SLC51A, CYP1A1, PPARA, H2AC25, LPCAT1, MTHFS, FAAH, GNE, S100P, CXCL1, CYP2A6, SLC35A3, CCDC152, DDR1, CD14, HORMAD2, ETNPPL, DEGS1, MPND, KIF12, PCCB, G0S2, ODC1, ADGRL1, SRC, PITPNC1, CYP4X1, DBT, ISM1, ACAA1, STEAP3, PITX1, EXPH5, ELOVL6, ZNF710, HMGCS1, GNAS, CPNE7, TPPP2, PPARGC1A, TREH, CD151, EBF4, IDNK, EHHADH, GPR146, DMD, RDH16, AQP9, ENDOG, IZUMO4, TMEM53, NECTIN2, MBL2, TENT5A, MAPDA, DDI2, SORD, IVD, NIPSNAP3A, PYCR1, SC5D, ASPA, ABCB11, ABCG8, PGAP4, ASAP3, FCAMR, CYP4F2, CYP7A1, DUSP10, STX3, KCNJ4, OTC, LRP6, APBA1, BCKDHB, MLYCD, ALDH9A1, GSTM1, PBLD, GLS, NPAS2, SMOX, SULT1C2, NCOA2, SERPINB1, PSTPIP2, SULT1B1, ACY1, C9orf72, UAP1L1, TESC, OSBP2, TM6SF2, TSPAN3, CLMN, MOCOS, ARHGEF16, PEX11G, MT1A, OPRPN, GGT1, TAT, HSD17B12, UGT2B10, MTHFD1L, RBMS1, ACOT13, DBH, CLDN23, ARHGEF26, ACSS1, HIBCH, ZNF496, SLC39A8, SPINK1, FTH1, SLC25A15, QDPR, NUGGC, EVC, MYORG, GAL3ST1, BTG1, CCDC28A, TMED3, CHD3, UGT1A4, ABHD3, IKBKG, CRMP1, EXT1, SMPDL3A, PKN1, BSPRY, CCL20, SULT1A2, TNIK, SELENOM, TTYH3, GPT, ADH1B, GPRASP2, EZR, HNF1B, TNFSF10, KRT17, A1CF, PHYHD1, BHMT, PKDCC, DSG2, ARG2, GIPC2, MYRIP, GPX7, GAS2, ZBTB16, NFIX, PECR, ADH4, TP53, SULT1A1, RNLS, KLF15, BICC1, FXYD3, ZNF468, NAGS, MMP11, SLC13A2, CFB, TLCD3A, ZNF761, SRD5A2, PARD6A, TFEB, DHRS1, TMEM131L, PER3, CPEB3, SLC46A3, ACAA2, UNC119B, IQGAP2, SH2D4A, ASL, TRIB3, CSTPP1, UGT3A1, MTTP, SOX4, CYP2A13, LDHD, BAK1, SLC6A13, B3GNT5, TMEM192, OXR1, TC2N, ZNF525, C5orf46, DPYS, GCKR, CCL16, VAT1, SPTBN2, SLC7A2, HOGA1, BMP8B, TLCD5, CPB2, AKR1C1, MARCKS, GPLD1, CBX6, ETV5, AZGP1, LOXL4, GDF7, ACADSB, LGALS1, GDF15, EIF5A2, TFF3, TYRO3, HSP90AB1, ACADL, NAT2, DEXI, MFAP3L, MOCS1, ALDH1L1, ST3GAL1, RAVER2, TKFC, APOB, FMO3, SNAP25, ADGRG7, ELL2, CALU, ADSS1, SLC13A5, SAXO4, SS18L1, PON2, MIDN, CYP2J2, PC, ADCY10, NTN1, CLTCL1, RNASE4, TAX1BP3, GLIS2, TMEM156, SLC16A13, LAD1, BHMT2, RAB17, CYP8B1, NEU1, FDX1, PLIN3, PRNP, PROZ, TRIP6, SUSD3, GRHPR, PAQR5, CCDC57, GRAMD1B, RNF217, BEX2, PHAF1, NEDD4, MAMLD1, HSD17B8, RNF125, TRIM35, NALF2, IGF1, TNNI1, BBC3, MSRA, ENPEP, TTC39A, MSRB1, SLC30A1, GCLC, PAOX, RPL39L, PNPO, FDXR, ZG16, DBN1, BZW2, SLC25A27, RAPGEF4, EPB41L1, FZD7, ACO1, AGXT2, LIPG, DNAJC25, WNT4, GIPC1, FITM1, REN, ATP1B3, GNPNAT1, NECAB2, IL6R, PCBD1, CYB561, ATP6V0E2, EFHD1, B3GNT3, ARSA, FYB2, S100A6, ITPR2, GPRC5C, HIBADH, UBXN10, SLC1A7, MYRF, RAB3D, ARHGEF37, ARFGEF3, ABCA8, PLXNA1, CYP2B6, IL27, OCEL1, AGL, EEF1A1, ACSM1, ART4, CYP4F11, GPHN, HADH, TEX30, ZNF320, CCDC102A, FOXQ1, TMC6, TBKBP1, P2RY2, NINJ2, FHL3, ABCB1, PRMT2IP, GLYATL1, LASP1, RTP3, DMGDH, KCNJ11, PLP2, PDK2, GLRX, ADK, MAP1LC3A, HOMER3, CLYBL, ETHE1, THNSL1, AADAT, CYP7B1, RBPMS2, SORBS2, NFE2L3, ABCC9, BCAP31, AJM1, C19orf33, ANO1, CFHR3, ACSL5, ZDHHC19, DAB1, PLPP5, ATP1B1, PCTP, ZCWPW1, CYP2C9, TLN2, TGFA, DIO1, ISYNA1, ZNF83, CRY2, CALML4, TEAD2, BAMBI, FETUB, HP, SLC25A6, CEBPB, OSGIN1, LRRC8B, SLC47A1, GBP7, CHADL, ACLY, ARID3C, PDP1, CRADD, KIAA0930, HPD, EPHX2, TLR5, SPRYD4, LPIN1, CNTLN, HYAL1, LIMS2, ACADM, EHBP1, ZNF816, P3H4, PDK4, ACCS, NPTX2, TRIM47, PANX2, OAF, CLTRN, TCEAL8, ACSF2, SLC41A1, ATOX1, TRNP1, BAIAP2L2, STARD5, ISOC1, PON3, ECHDC3, ANXA10, CUX2, PON1, C3orf18, IFNGR2, ASNS, EPHX1, PIP4P2, PUDP, MFSD6, SLCO2B1, ACACB, RBM3, CRYL1, ZFP36L2, ECM2, HSD11B1, PCGF2, SLC7A1, AGMO, UBE2Q2, RHCG, CES4A, HMGN3, WDR72, SLC25A10, CYP2C18, SSX2IP, PNMA1, PAPPA2, SLC35D1, BPIFB2, QSOX1, DDC, PEX6, SH3BGRL2, TPRG1L, KLKB1, SHD, ALDH3A2, FUT4, CYP17A1, CYP51A1, SLC37A4, PSD3, ANKS4B, TMEM25, RCL1, DHRS4, PAIP2B, COL5A3, CES2, KANK1, ATP9A, SFXN2, TFPI, GNAO1, ALDH6A1, ARMCX6, RTL8C, DCXR, SLC1A5, MOGAT2, MXI1, AK3, TEF, KLC4, HMGA1, PYGB, CES1, GPT2, RORC, FTCDNL1, PEX14, PLAAT3, C1orf21, PPP4R4, CCDC170, ACKR2, AQP8, TGDS, PROS1, C6, POU2AF3, C4BPA, CFL2, WFDC2, MAPRE1, CPPED1, CFHR4, CADM1, CDC14B, GCGR, AS3MT, KLHL2, IYD, GJC3, PTP4A3, SELENBP1, TCEA2, CYP3A5, ZYG11B, SLC67A1, PID1, ACBD4, TTC36, SLC20A2, SAR1B, ACOX1, CD99L2, PRODH, ZNF385B, CFAP68, ZNF165, ACTG1, C8A, NR1D2, TMEM51, SLC17A4, ANXA13, KAT2B, PWWP2B, MPZL1, HID1, CYP4V2, RBBP9, NME4, GDA, SLC66A2, BTD, CKB, SCML1, RELB, CYP2U1, AK4, ABCC11, SLC22A15, IER5L, DSC2, HMGCL, SH3D19, LACTB2, PEA15, THRSP, PTPRS, PPT1, NBPF12, HSD17B6, GSTA2, INSIG1, PIGR, SLC28A1, PHLDA2, NECTIN3, PHETA1, SLCO1B1, CPN2, CACNA1D, AR, TMPRSS3, ALDH1A1, GPX3, IRS1, ABHD14B, MASP2, CYBA, KLHL21, KRT18, PTK7, ANKS6, KCNB1, NPM1, ST14, ATP11C, DMRTA1, C16orf86, TUT7, UGT2B7, TMEM147, SPDYC, TOR4A, EIF4EBP3, RTL8A, DSG1, HEY2, TCP10L, NBL1, ARHGAP24, SPINT1, CCNB1IP1, PAG1, ACMSD, CGNL1, ZBTB33, PTGES, LRRC3, SALL1, FGFR4, WWOX, CYP3A4, GOT2, ADAMTS17, GORAB, RBM38, RAP1GAP2, ABAT, ADD3, SMIM19, APOF, CPD, GYS2, MSMO1, EFR3A, CYP3A43, TIMM8A, DCDC2, MCCC1, MYO5B, HNMT, LRIG1, PAPLN, STX1B, SNRPN, DMTN, TAPT1, GGCX, FGFR3, RIDA, F11, KRT19, UGT2B17, LPGAT1, UPB1, LYPD1, SDCBP, BAX, HGD, ELF3, ST6GALNAC4, PKIB, ENC1, ACSM3, KLHDC2, ADCY1, ABHD17C, FERMT2, ACY3, FAM151A, IGFBP4, FMO4, TMEM82, MACROD1, KLHL13, NHSL3, LARGE2, ALAS1, DHODH, NT5DC1, TLCD4, FNDC5, USP2, BAAT, AASS, SLC22A1, NFIA, SLC44A3, OIT3, SULT2A1, MYCL, ETFRF1, ARMH1, KLF9, SCRN2, NUDT13, ACOT2, INAVA, EGLN3, GCHFR, SLC38A1, UNC119, PDXP, PIR, ASS1, GMNC, SLC25A47, TRIP10, TBX15, SLC37A1, AGRN, SOX9, ZMYND12, ANXA4, ACSM5, TGFBR3, DTX3, F5, KMO, TMEM164, PPP1R14B, CYP39A1, LTB4R, GLS2, SPINT2, MCEE, RHOB, HSP90AA1, HOMER2, MGST2, TFB1M, PIK3C2G, CYP4A11, UGT1A1, S100A16, MID1IP1, FNDC10, PLPBP, PRR15L, SMARCD3, ABCG5, N4BP2L1, CDNF, SIRAL2, TRPM8, PDE4DIP, SLC2A4, SUOX, DEPDC7, ZDHHC13, GLOD5, ARRDC4, RAMP1, SINHCAF, ENPP7, WNT5B, SELENOW, RMND5A, ADI1, TST, HMGN5, MGST1, ASMTL, GADD45G, LEPR, CTDSPL, CYP4F12, MTMR4, CYCS, ZNF418, GCDH, TBC1D2, ERRFI1, CLSTN1, ANKRD24, CCNO, DAPK2, ABCG1, SMIM14, PHF8, TMC4, ENAH, PLEKHF1, SEPSECS, LAMC1, CPLANE2, LRRC2, GPR137B, MTHFD1, ALDH3B1, YBX3, CAT, NR1I3, PIGV, SOD1, GPC4, KLF5, TAGLN2, HSD17B4, MMUT, ACOT12, CBX4, CA13, UGT1A9, MT1X, ARHGEF2, TAFA5, KLF12, APOA5, USP22, SLC17A1, SLC19A2, HSDL2, SRI, SLC39A10, DBNDD1, SLC25A25, NLRP6, MAOB, GFRA1, ANKRD35, ARMC5, MAFB, UBXN2B, ECHS1, HPR, NKIRAS1, SPHK1, CECR2, SYTL4, MTSS1, CNKSR2, VPS37D, PAH, ANKRD46, ABCC6, ITGA7, PERP, GADD45A, PCK1, STXBP2, CDH23, ABHD15, DPP4, CD1D, CTPS1, ARSD, NCS1, TCIRG1, SLC16A3, SYPL2, ELOVL7, COQ10A, AKR1C2, SHE, SH3BGR, B4GALT5, XDH, PRXL2B, HINT2, CES3, SH3BP4, SLC10A3, ECHDC2, RASSF7, CDC42BPG, DAGLA, WIPF3, MPZL3, PGM1, SLC25A34, NKX3-1, CRACR2B, MUC13, VXN, GATM, GREM2, ACOT1, CDC42EP1, TTBK1, GRAMD1C, PAFAH1B3, RNF128, FBLN7, SLC6A8, SYBU, HACL1, RHCE, GTPBP2, MLIP, PXDC1, RCAN1, IGSF23, IFITM10, HBB

Column: Table_1.xlsx-Table_S5-Unnamed_3
Caption: Nathanon (n = 23) cohorts. The details of all retrieved cohorts are shown in **Supplementary Table S1**  Click here for additional data file
Genes (572): BUB1, TRIP13, GATA4, SF3A2, FST, ACADVL, FANCI, BTNL9, FLVCR2, SLC1A4, TRIM31, FOXM1, PHF19, HTR2B, MT2A, DEK, TMEM187, HELLS, PRR11, DNAJC15, RAD51AP1, DLGAP5, SSC4D, EME1, MMD, FAAH2, UHRF1, ARHGEF19, SPATA18, CCDC34, WEE1, NREP, COQ9, CLGN, ATOH8, PGM5, CCDC71L, PKN3, CDC20, NEIL3, WASF1, KLF6, MAPK8IP2, EPPK1, TOP2A, STEAP4, MMAA, CENPM, TYMS, GNAZ, FOXO1, CENPF, UCK2, RUSC1, ST6GALNAC6, UPK3A, CFI, SCAMP3, GK, RIBC2, PEG10, PRMT6, SLC50A1, LIFR, LDLR, GINS2, FANCG, MCM5, PSPH, MLPH, PRKDC, CHML, OCIAD2, HMMR, SLC1A1, ENO1, WDR76, EFNA4, CHST15, RIPK4, SLC25A30, LIG1, SPARCL1, CD82, LMO7, SIAE, PAFAH2, TUBB2A, AKR7A3, PKMYT1, FLVCR1, CKAP2, SNX22, PCLAF, DUSP9, VPS36, RPS6KA2, VWF, ORC1, SCGN, H2AX, CENPN, CABLES2, MAST4, ESPL1, CEP55, SPC24, CKS1B, NCAPG, SFN, KIF23, APOBEC3B, MTCL2, MYBL2, SUCNR1, RMDN2, FANCE, MESP2, MICB, TUBB, SHB, ZCCHC24, PLOD2, PLCB1, PLPP6, E2F1, ZIC5, VSTM2L, CDC25A, HMGN1, IGF2BP2, DYSF, HJURP, HMGB2, PCNA, DECR1, SKP2, KIF4A, CCNA2, YBX2, PARPBP, PBX3, FEN1, ZWINT, TMEM106C, CENPH, DHRSX, TFRC, UBXN8, STK26, TSC22D1, SPNS2, HSPA1B, LAPTM4B, SAT1, KNL1, DYNC2I2, RETSAT, PIF1, KIFC1, POLD1, GFOD2, MACROH2A2, RAD51, CCL14, SHCBP1, CPT1A, COLEC10, CDCA5, ATF3, PGBD1, KLHL23, CARHSP1, NR4A2, FAM43A, SACK1D, SPINDOC, MTFR2, CENPK, DDAH2, ECT2, BOK, CDCA7L, MXD3, IL17RB, BAALC, LRSAM1, KIF18A, LRRC1, KIF18B, CENPA, MCM6, CDKN2A, DNMT1, USP35, CD109, LRP11, TRAIP, FCN2, HS3ST3B1, ANTXR2, TUFT1, FLRT3, GALNT15, ACAT1, DUSP8, PYROXD2, SMC4, CIB2, SHH, MCM7, ENTREP3, CDC7, LMOD1, NUF2, C8G, TTC19, CCNB1, ZNF28, RDM1, C9orf40, SOX12, CCNB2, KPNA2, NUP210, GMNN, CNPY3, CHEK2, MMP1, PLCG2, ZNF367, FAM107A, SCAMP5, SMG5, METRN, H2AC6, TMEM178A, PLCXD1, MAD2L1, IGF2BP1, SLFN5, CTNNAL1, DTYMK, ZBTB12, RAB11FIP4, NDRG1, EXO1, SLC39A11, FAS, SSR2, CDK1, RRM2, UQCRH, RILP, WDR62, ASRGL1, STS, SAMD4A, TNS2, COCH, TMEM140, TMEM47, KCND3, PCDH1, ADRA1B, TXN, MBNL2, PM20D2, KRABD3, SNRPB, ELFN1, LRIG3, POLE2, SPAG5, CENPW, PLK1, RBP7, FABP4, FCN3, LBR, CRHBP, AIFM1, PRDX1, SLC44A5, POC1A, TUBA1B, IQGAP3, LCAT, CENPO, AURKA, CDKN2B, KBTBD11, TK1, MSI1, INCENP, SNX7, MPC2, GNG7, SYNJ2, PRTFDC1, RFC4, CHAF1A, MT1E, UBE2S, CDKN2C, DEPDC1, GABARAPL1, TSHZ2, TNFSF11, ANGPTL6, FYN, MKI67, CCND1, KNTC1, SLC9D1, DNASE1L3, FAM111B, APCS, RTN2, CD81, SHC2, DTX1, CHD1L, E2F3, BMF, RECQL4, PSRC1, CDC25C, FAM174B, GNA14, DNAJB9, TUBG1, HERPUD1, DOK4, LHPP, ARID3A, SUCLG2, RASGEF1B, LIAT1, MCM3, SORBS1, RCAN3, MCM10, ITPKA, DDX11, TRIM45, ABCD1, UBE2C, SELE, NUSAP1, CHEK1, DDX39A, TUBA1C, AURKB, CENPU, CAMK1D, GPR155, TPX2, PCCA, CDT1, ARHGAP11A, PLPP1, NDFIP2, HSD17B2, CHI3L1, H2AZ1, SLC29A4, BIRC5, DNMT3A, SGO1, CBX2, LAP3, ARHGEF39, RCC1, VWA8, INHBA, IRS2, IGSF1, KIF11, PAQR4, HMOX2, ZNF682, CKS2, CEP131, NCAPH, JPT1, PHGDH, RPS27L, ANGPTL1, DHFR, PRC1, STMN1, SOAT2, RANBP10, KIF20A, TRPM4, GTSE1, MNS1, ABLIM3, CDK4, MAPRE3, GPRIN1, ALPL, GINS1, CSAD, BTG3, CENPQ, CDC50B, SH3RF3, NASP, NRM, LMNB1, PLEKHH3, GDAP1, ANLN, GPC3, MND1, FGD1, STARD10, SOCS2, CEP72, TOP6BL, CDKN3, CKAP4, UBE2T, SQLE, HROB, CDCA8, CSRNP1, PRKCD, RHEX, RND3, IGFBP1, MEX3A, E2F8, COG3, OIP5, NTN4, LRRC61, MELK, RASD1, ZIC2, ZC2HC1A, PTTG1, CD55, G6PD, PER1, ALYREF, AFP, ATAD2, CHAF1B, ZNF300, RB1, AEN, CTSV, CES5A, BAIAP2, NPR3, FUT6, EEF1A2, ZMAT1, CCNF, DTL, SERPING1, FMO1, RNASEH2A, BUB1B, CHKA, CDC6, KIF2C, CHTF18, PDF, AKR1C3, TSC22D3, PNPLA7, CKAP2L, SHFL, FANCD2, BRCA1, POGLUT2, RTKN, SPC25, CH25H, SLC4A4, TMEM97, SAPCD2, PPA2, COMT, MICAL2, TEDC2, ACADS, DUSP16, DLC1, SKA3, MDK, IMMP2L, PGD, C2, RND2, LRRCC1, SPRY2, CBR4, DIP2C, SMPDL3B, WLS, ASPM, EZH2, NT5DC2, RMI2, C5AR2, ZNF239, RAP2A, KIF15, FAM110A, TACC3, LRCOL1, UBE2QL1, FBXL8, LMF1, CDCA4, TMEM100, RNF180, NAP1L5, ASF1B, CDC45, S100A10, OGDHL, SALL2, BEX5, GLMP, OSBPL1A, VSIG2, NEK2, SKA1, DEPDC1B, TP73, FNDC3A, TOMM40L, CDCA3, LYVE1, GPIHBP1, PRIM1, MCM2, CCNE1, RACGAP1, MCM4, ZC3H13, TROAP, SLC16A4, TMPRSS2, CYB5D2, FAM222A, TCF19, PBK, THSD1, GADD45B, BCO2, CDCA2, HGFAC, EIF4EBP1, CDC25B, TONSL, TMEM98, RAD54L, CAVIN2, CDC37L1, ZNF607, TTK, KIF22, NDC80, CA2, IGSF3

Column: Table_1.xlsx-Table_S5-Unnamed_6
Caption: Nathanon (n = 23) cohorts. The details of all retrieved cohorts are shown in **Supplementary Table S1**  Click here for additional data file
Genes (569): WAS, RGL1, DAB2, TRPV2, CD5, LST1, CCL24, DRC4, ZKSCAN3, CMTM7, LAMP3, PXYLP1, CD74, ITM2A, SAA1, CTSS, PPP1R18, RASSF2, TMEM102, SIGLEC1, SLC2A3, F13A1, TNFRSF4, GRTP1, ARPC1B, IFITM3, TIPE3, LNX1, HLA-DRA, SPOCK2, CCL8, ANKRD22, ADA2, CCL19, TRIM22, RPP25, SH3BGRL3, CLDN9, AMOT, ALOX5AP, SLAMF8, CYBB, IL18BP, LY6E, MREG, ZNF841, FABP5, C1QC, ARHGAP30, HLA-E, GSTA4, TNFRSF10D, CD209, CSF1, LCP2, ZC3H12A, CD5L, IL15RA, NEIL1, CMKLR1, TSPAN4, TENT5C, SKAP1, TNFRSF1B, BIRC3, HLA-DQA1, BCL2A1, FOXA2, HLA-DQA2, ZBTB18, EIF4E3, TMEM92, MARCO, LTB, TYW1B, SAMD9L, GSTP1, PRUNE1, MRC1, BTN3A2, CETP, NKG7, VWA1, SASH3, CD52, TNFRSF14, CLEC2B, CXADR, CCL3L3, LY96, EMB, LBP, PRF1, MMP9, C3, IL7R, CXCL16, MNDA, MS4A4A, PPM1M, HLA-G, SLC15A3, PALLD, TWF2, MDFIC, ERBB3, ARID5A, CYTH4, CAPG, CLIC2, SOCS1, TYMP, CD40, RPS6KA1, TNFSF13B, TADA1, CPVL, PLA2G7, SIT1, BAG4, GBP1, AGAP9, GNLY, CCL18, GCNT4, SLA, CTSZ, TMSB4X, GIMAP4, IFITM2, PLEKHO1, SAA2-SAA4, CRP, PELO, CTSC, NCF2, FABP3, TLR2, PACSIN3, GZMH, SLC35E2B, LIME1, KYNU, RHBDL1, FCGR2A, CD79B, STAB1, HLA-F, TBC1D16, ALS2CL, CASP1, GPNMB, MPEG1, PIM3, JCHAIN, GLA, AOAH, ACKR1, ABRACL, STX11, RRAS, COL27A1, ZNF385A, DDX39B, LDHB, DOK2, CHRDL2, APOBEC3F, CD48, CBR3, PPL, CST3, CFAP263, ITGAL, RCN1, CD3D, SIGIRR, GPSM3, CLEC10A, IDO1, PARP12, VNN2, LCN2, STAT4, SERPINA1, S1PR4, CSF1R, PLAU, MSR1, IGSF6, FPR3, NR5A2, IL2RG, TAP1, IL10RA, CD53, VAV1, HLA-DPA1, SELPLG, HLA-B, C1QA, A2M, PRKCZ, CST7, PCED1B, TMC8, CD4, BTN3A3, UBE2E2, GMFG, PLBD1, RNASE1, LAIR1, GBP4, PREX1, PSMB9, CD7, DENND2D, MTHFD2, PIM2, GSN, ADA, ZDHHC11B, CXCR4, ADAP2, RASA3, SERTAD1, TMEM169, FERMT3, CD3E, BATF2, ZBED3, IL4I1, CD27, PLSCR1, RALGPS2, GZMB, KCNC3, TYROBP, CCL4L2, RGL3, CXCL10, SDC3, CCR1, NFKB2, MZB1, SLC19A1, PMM1, HLA-DRB1, GTF2IRD1, IRF1, ETV7, LY86, STK17B, S100A4, CERK, TCN2, HLA-DOA, LFNG, JAK3, LILRB4, PLEKHO2, ZNF568, TMIE, FYB1, RGS2, HGSNAT, VSIG4, ARHGAP45, RAC2, THBS3, THBS4, CYTIP, AKR1B1, SPATA25, FAM53A, OVGP1, SPI1, CMTM3, SREBF2, VAMP5, ARL4C, S100A8, LCP1, CD83, SAMHD1, STAT1, DBP, CHST11, UNC13B, EBI3, VSIR, SLAMF7, CD37, GZMK, SCN1B, GMIP, DOCK8, UBE2L6, DUSP2, LIMD2, APOBEC3C, SERPINB8, WIPF1, HLA-DPB1, ADGRE5, DOK1, RNF135, FCER1G, CCL4, ABI3, PLTP, CNN2, PLEK, GBP2, NET1, CD79A, VWA7, HCK, RASAL3, IL18, ATP2A3, FXYD5, ARHGDIB, GSTO2, PILRA, RAB3A, EMP3, HLA-DMA, PRKCA, BASP1, LYZ, EVI2B, NT5M, CD69, GPR183, CCR5, SELL, IL27RA, RGS10, ARHGEF40, CELSR2, C3AR1, IFI35, MS4A6A, CD8A, B3GALT4, RASSF5, THEMIS2, CFD, ICAM1, RAB20, CXCL11, CD163, RAB32, LRRC25, FOLR2, TGM2, DUSP5, CD300A, CTSB, EVI2A, PIK3IP1, RNASE6, TOR1AIP2, CCL5, MSN, NCKAP1L, HAPLN3, DNAH1, H2BC17, PTGER4, SERPINB9, CSF2RA, MCUB, LPAR6, RARRES1, CXCL2, LGALS9, HCLS1, HLA-DRB5, PTPRC, HLA-DQB1, FASN, LZTS3, ZKSCAN1, SIK2, IL2RB, TNFRSF18, SECTM1, AIF1, CRIPTO, PSMB8, PCSK4, ZBTB7B, GLIPR2, ITGAM, TBC1D10C, SCPEP1, GIMAP2, CYP2S1, CCDC88B, CGN, PDE4B, CYRIA, GYPC, SRGN, TP53BP2, C1orf162, LGALS2, SAA2, B2M, KCNAB2, SH3BP1, RGS1, CXCL13, DNMBP, APOBEC3D, TNFSF12, FOXP3, NOXA1, CD163L1, TREM2, IRF8, SLC43A2, ZNF502, BTG2, KLHDC7B, MICAL1, CCL3, TMEM243, SOD2, MSC, SEMA6C, LAT2, CXCR6, CARD16, RAB3IL1, CEACAM19, PLAUR, ARHGAP4, CD8B, EMILIN2, DERL3, JAML, RGS19, SH3BGRL, EVL, SLC2A4RG, KLF4, LAPTM5, CALHM6, HS3ST2, FPR1, CD86, HLA-A, CORO1A, XCL2, PLAAT4, MS4A7, AMY2B, MPP1, SPSB1, ANKRD9, LCK, CELSR1, LYN, SYK, IFITM1, FKBP11, LAG3, FCMR, KLRB1, ITGAX, SLC7A7, HLA-DQB2, LPIN3, TLR1, VPREB3, MFNG, TAP2, SNCG, CXCR3, CD6, VEGFA, PLEKHA6, SLC1A3, PLK3, LHFPL2, ZMYND15, GZMA, BATF, MMP19, ZNF614, FGL2, IGLL5, CD2, HCST, MAP10, COTL1, S100A9, HLA-DMB, ZNF687, CD72, PLEKHA4, CD44, CXCL9, LSP1, IL32, MVP, C1QB, DEF6, RENBP, MAPK8IP1, NFATC2, HLA-DOB, SOCS3, PPP1R3F, GBP5, QRICH2, CX3CL1, ISG20, ALOX5, HAVCR2, FMNL1, ASAH1, UCP2, PNISR, CFP, CARD6, ACP5, NHLRC1, CD1C, HMOX1, HSH2D, UBD, NPL, C5AR1, BCL3, HK3, SCNN1D, PDCD1, VCAM1, HLA-C, CTSW, PLA2G2A, NLRC5, NCF4, ITGB2, LIMK2, PSMB10, SH2D2A, TIPE2, NNMT, GZMM, FCGR3A, SLC66A3, MANF, PYCARD, RUNX3, STAC3, IFI27L2, SRCIN1, GPR34, PTAFR, IFI16, BTN3A1, TARBP1, TMEM106A
